Paper: PMC8764030
Gene lists read by software from the paper's tables and supplementary files (Rummagene). Names were converted to human gene symbols, whatever the organism studied; row order is not kept.

Column: 41598_2022_4869_MOESM1_ESM.docx-0-Gene
Caption: identified six putative enhancer loci of the MYC gene (R1-6) (Fig. 2A, Supplementary Table **S4**)  Supplementary Information
Genes (10): CD1A, CD1D, CYRIB, DUSP9, GAPDH, ICAM1, IRF2, MYC, TERT, VEGFA
